Source: Rummagene, which extracts columns of genes from supplementary tables. Genes are given as human symbols even where the study used another organism, and not in the table's order.

Genes (14): SERPINH1 PDIA4 GAPDH IL23A DNAJB11 XBP1 THBS1 DDIT3 SLC39A14 CRELD2 BIRC2 DNAJB4 HSPA5 BIRC3
Column: DataSheet_1.docx-1-Supplementary_Table_2_Primers_used_in_this_study
Caption: during treatment. Detailed data on the patients included in this study were provided in **Supplementary Table 1**  Click here for additional data file

Paper: PMC9590309
